Paper: PMC7756481
Gene lists read by software from the paper's tables and supplementary files (Rummagene). Names were converted to human gene symbols, whatever the organism studied; row order is not kept.

Column: CGE-98-562-s003.xlsx-Supplementary_2-Unnamed_4
Caption: and databases related to this process are presented in Supplementary Figure 1 and Table **S1**  Supplementary Table 1 Database information for variant annotation Supplementary Table 2. Detailed information about the 167 confirmed variants in 141 patients. Supplementary Table 3. Confirmation rate according to the type of involved organ in patients with confirmed and rejected variant  Click here for additional data file
Genes (121): NF1, JAG1, NTRK1, COL4A5, SLC2A1, COL1A2, SAMD9L, PDHA1, STAT3, KMT2A, DHDDS, ELN, KIF1A, PIEZO2, TYR, TUBB2B, NSD1, H1-4, XPA, MYH11, CPT2, CRB1, IDH1, MMACHC, PC, FTL, SLC7A7, ITPR1, NR2F1, EOGT, GABRG2, ATM, GATA4, NAGLU, OTX2, KCNQ1, TGFBR2, KMT2D, TCF4, RSPH4A, PMP22, SHANK3, INF2, ITM2B, ABCA4, SCN8A, MYH7, CDK13, PKHD1, COL5A1, KCND3, BPTF, DOCK6, TTN, CTNNB1, PKD1, COL4A4, PPP2R1A, OCA2, LMNA, EPHB4, NPHP3, CHRNG, SMARCA2, MEN1, CSNK2A1, TBL1XR1, TGFBR1, ABCA12, MAST1, ANKRD11, NR3C2, IFT140, CARD9, EP300, SYT1, NALCN, TRPM6, COL11A1, CACNA1A, RTEL1, ACTB, FOXG1, IRF8, PIGA, ERF, NLRC4, ECHS1, ATP7B, ZEB2, PEX5, GNB1, MAP2K2, COL4A1, PTPN11, NR2E3, FRRS1L, SURF1, MYBPC3, MUC1, ANK1, PIK3CD, TULP1, MAGEL2, KLHL40, ATP7A, KIF21A, ARID1B, ACADM, SLC12A1, AHDC1, OPHN1, KIDINS220, TUBB3, APRT, VHL, COL2A1, ATRX, IFIH1, TPM1, BUB1B
